Paper: PMC12621264
Source: Rummagene, which extracts columns of genes from supplementary tables. Genes are given as human symbols even where the study used another organism, and not in the table's order.

Column: SC-017-D5SC05346C-s001.pdf-0-Atom
Genes (8): SUPT20H, RPS5, C3, C4A, C6, C9, C12orf57, C2

Column: SC-017-D5SC05346C-s001.pdf-1-Atom
Genes (13): C12orf57, TBL1XR1, C6, SUPT20H, BBS9, RPS19, C2, C9, C7, PLAC8, C3, NUCLEOLIN, C5

Column: SC-017-D5SC05346C-s001.pdf-5-Atom
Genes (12): C2, TBL1XR1, C3, C12orf57, BBS9, C6, C9, C5, C4A, C7, SUPT20H, PLAC8
